Paper: PMC2882375
Source: Rummagene, which extracts columns of genes from supplementary tables. Genes are given as human symbols even where the study used another organism, and not in the table's order.

Column: 1756-0500-3-123.nxml--Gene; 1756-0500-3-123.nxml--Gene_symbol
Caption: analysis during qPCR. Information of primer sequences and sub-cluster names is found in Table **2**  Sub-cluster names (from the PigEST database) and primer sequences of experimentally verified splice variantsIGF2EIF4E2RBM4ANAPC11ATP5SHNRPLLPPP3CCCEP27BSCL2AUH
Genes (10): EIF4E2, AUH, PPP3CC, RBM4, DMAC2L, HNRNPLL, IGF2, ANAPC11, HAUS2, BSCL2

Column: 1756-0500-3-123-S3.XLS-analyse-alternative-transcript-Unnamed_1
Caption: of 2,515 EST clusters with highest confidence. The list (shown in the Additional File **3**)  Additional file 3Table 2: List of 100 alternative spliced porcine genes predicted tissue-specificity  Click here for file
Genes (74): OSBPL1A, SET, HNRNPH1, MATR3, TNNI2, EIF4E2, KBTBD2, ERCC5, NAXD, PAPOLA, RPL36A, ANAPC7, ITCH, GHITM, SUGP2, AUH, ANAPC11, NUDT6, RBM4, PDCD5, AIMP1, UBE2D2, ALDH16A1, IMMP1L, WIPI1, BUB3, SMAGP, NMNAT1, HMGN3, TFPI, DMAC2L, IGF2, BSCL2, HAUS2, LMBRD1, EMC4, R3HCC1, PTMS, SON, SNX10, BAZ1B, PPP3CC, VMP1, KATNA1, TCERG1, PSMA1, CREM, PROM1, HNRNPLL, SRSF2, ZC3H7A, HMGCS1, TRNAU1AP, WBP4, RBM39, PCBP2, NOP56, PABPC4, PLPP3, SPC25, CAPG, MYOT, FANCI, REV3L, TRAF3IP3, ARPP19, HNRNPA2B1, MAT2A, HERPUD1, TRUB2, NCOA1, CELF2, SUPT20H, SPTA1
